Paper: PMC8146506
Source: Rummagene, which extracts columns of genes from supplementary tables. Genes are given as human symbols even where the study used another organism, and not in the table's order.

Column: brainsci-11-00578.nxml--Protein
Caption: each protein that is coded by the mutated gene in HSP and PLS patients. **Table 2**  Examples of proteins that are coded by the mutated genes detected in HSP and PLS patients, and their binding partners. Please see Supplementary Table S2 with the complete list, associated with referencesALDH18A1AP4E1AP4S1ERLIN1FARS2GRNKIF1AKIF1CKIF5AKLC2MARSPARK2SPASTTFGZFRZFYVE27
Genes (15): ALDH18A1, AP4E1, AP4S1, ERLIN1, FARS2, GRN, KIF1A, KIF1C, KIF5A, KLC2, PRKN, SPAST, TFG, ZFR, ZFYVE27
